Source: Rummagene, which extracts columns of genes from supplementary tables. Genes are given as human symbols even where the study used another organism, and not in the table's order.

Genes (258): MBNL3, NHSL2, PRPS1, DUSP9, SLC25A53, SUV39H1, FAM199X, SYP, SNX12, MID2, DOCK11, LONRF3, EFNB1, MAMLD1, RPS6KA6, PLP2, PDZD11, RBMX2, TSPAN6, WDR44, CUL4B, CASK, TSPYL2, SYAP1, DKC1, TSC22D3, THOC2, CNKSR2, ZC3H12B, USP9X, MED14, SLC25A43, SHROOM2, C1GALT1C1, DDX3X, GPM6B, FOXO4, PABIR2, SLC35A2, UBQLN2, FHL1, SLC9A7, XK, NHS, CENPI, TENT5D, ERCC6L, OPHN1, UXT, ARAF, RPS6KA3, HMGB3, SLC9A6, MAGED1, GPRASP3, HS6ST2, TEX11, PRDX4, TBL1X, MAGED2, MAGT1, FGF13, KLF8, NDUFA1, KDM6A, USP11, ATRX, FAM120C, MAP3K15, UBE2A, ARX, MPP1, REPS2, TMEM164, SLC6A8, ATP7A, BEX1, FGD1, POLA1, TAF1, PPP1R3F, BEX3, RBBP7, NUP62CL, DCAF12L2, HTR2C, APOO, TAF9B, RPL36A, KCNE5, MAGEE1, PHKA1, RNF128, NONO, ZMYM3, AMMECR1, RPL39, FMR1, PGRMC1, MSN, SAT1, GPR101, PRKX, SOX3, ZMAT1, XIAP, ATP11C, PHF6, MAOA, MTMR1, OTUD5, IQSEC2, MAGEH1, PHKA2, PRRG3, ACOT9, TRO, LRCH2, UTP14A, RTL5, KDM5C, LANCL3, PJA1, BRWD3, RS1, IRS4, PIM2, ATP6AP2, STARD8, SPIN4, CDKL5, PORCN, IKBKG, GABRE, SLC25A5, EMD, ABCB7, VMA21, NRK, TXLNG, OCRL, PIGA, NKAP, NUDT11, RPS4X, RBM3, TMEM47, MAGEE2, GSPT2, SLITRK4, TBC1D25, NR0B1, HMGN5, TSR2, MED12, JADE3, GPC3, FGF16, CHST7, MORC4, GPR50, TAB3, ARHGEF9, CSTF2, PRRG1, TCEANC, KLHL13, UPRT, GPKOW, PGK1, RAI2, ARHGAP6, ACSL4, APLN, GPR143, BEX4, MECP2, HDAC6, NAA10, CHIC1, FAM50A, DLG3, SH3KBP1, PLXNA3, PDHA1, IL1RAPL2, AFF2, NUDT10, GPC4, SYN1, KLHL15, DCAF12L1, BCORL1, IDS, AIFM1, ADGRG2, TFE3, MSL3, GEMIN8, BCOR, POU3F4, PCDH19, ZXDA, GNL3L, UPF3B, GRIA3, PDZD4, RPGR, SMARCA1, ATP2B3, CCDC160, RAB39B, PHF8, MORF4L2, BEX2, CITED1, SMS, RAP2C, INTS6L, ZIC3, AP1S2, RRAGB, HTATSF1, OTUD6A, ALG13, ELF4, HCCS, HCFC1, ESX1, ZXDB, GABRQ, EIF1AX, TAF7L, SHROOM4, PTCHD1, PDK3, MID1IP1, FLNA, HDX, LAS1L, RLIM, ZRSR2, EBP, YIPF6, IL13RA1, HUWE1, PNCK, STAG2, PRAF2, PABPC5, ZFX, SLC10A3, ZDHHC15, MMGT1, ZBTB33, USP51, PRPS2, CDK16
Column: 13072_2021_386_MOESM3_ESM.xlsx-Mouse_WGBS-humanGene

Genes (253): ZMYM3, ATP2B3, GK, APLN, WDR13, SLC10A3, FGF13, MTM1, RPL10, NUDT10, EIF2S3, OCRL, FTSJ1, DYNLT3, HAUS7, USP27X, KDM5C, AFF2, PHF6, RAB33A, KDM6A, EIF1AX, TIMM8A, PRDX4, UBE2A, RENBP, KANTR, SNX12, NRK, FAM50A, AIFM1, NXT2, TFE3, MMGT1, BEX4, HTATSF1, PJA1, CENPI, TCEANC, UTP14A, LAS1L, BEX2, KCND1, CD99L2, FGF16, GSPT2, WNK3, CNKSR2, PIR, SYN1, EBP, TMEM47, AVPR2, NONO, UBQLN2, SEPTIN6, SYAP1, RRAGB, LDOC1, ZCCHC12, PLXNA3, STAG2, DKC1, GDI1, ZNF75D, DNAAF6, THOC2, RAB9B, TMSB4X, IDS, ZNF674, TMEM164, ELK1, SLC6A8, NHS, DLG3, PRAF2, PGK1, TAF9B, MPP1, GABRQ, TMEM187, RBMX2, TSC22D3, MOSPD1, DOCK11, DDX3X, HDAC8, ARHGAP36, PLS3, RPL39, HPRT1, IL13RA1, PCSK1N, SLC35A2, MOSPD2, DUSP21, RNF128, PDK3, CDK16, RBBP7, PGRMC1, RPS6KA6, CD99, YIPF6, MED12, ERCC6L, GNL3L, PTCHD1, PDZD4, MID1IP1, GRIA3, LANCL3, USP11, GPM6B, MAOB, XKRX, POLA1, PUDP, PABIR2, SMIM10, TSPAN7, FGD1, TCEAL1, OGT, ZNF182, HMGB3, EDA, SLC25A5, FOXO4, VBP1, PDHA1, ARHGAP4, MID1, L1CAM, FMR1NB, PSMD10, IGBP1, ZDHHC9, CSTF2, AR, PABPC5, ACOT9, RAB39B, SLC25A53, UXT, MPC1L, EFNB1, CA5B, MAOA, TKTL1, STARD8, TMEM255A, HS6ST2, PLP2, PRICKLE3, NKAP, CCDC120, ABCB7, AP1S2, FMR1, HSD17B10, MSN, FLNA, ZBTB33, VMA21, UBL4A, OTUD5, MED14, BEX3, HDAC6, GAB3, SMARCA1, CT47B1, WDR45, CTPS2, PIN4, SLC9A6, GEMIN8, UPRT, JADE3, FUNDC1, SASH3, CHST7, CCDC160, NR0B1, PHKA2, SCML2, HCCS, SLC7A3, FAM199X, KCNE5, MORF4L2, ARMCX2, NAA10, MTMR1, MBTPS2, PIM2, UBA1, PRPS1, SAT1, TMLHE, IRAK1, ESX1, DNASE1L1, LONRF3, RAB9A, WDR44, TSR2, EMD, SH2D1A, VAMP7, RPS4X, RBM3, LAMP2, TMEM185A, MECP2, RGN, MSL3, PORCN, ARAF, RTL8C, PNPLA4, GPC4, HUWE1, ARHGAP6, STK26, DUSP9, PNCK, CCDC22, DDX3Y, SLC16A2, SRPX, CHRDL1, RLIM, RPS6KA3, TBC1D25, FAM3A, DIAPH2, CASK, TAB3, SYP, SPIN2A, MAGED4B, SRPK3, PPP1R3F, ZIC3, UPF3B, C1GALT1C1, GPC3, RAP2C, CITED1, SUV39H1
Column: 13072_2021_386_MOESM3_ESM.xlsx-Cow-Unnamed_3

Genes (242): RPS4X, UPRT, ZNF75D, SLC25A5, GPKOW, SLC35A2, MAGED4B, SLC9A6, PLP2, RBMX, WDR44, ELK1, MOSPD1, HS6ST2, CT47B1, ARHGAP36, MMGT1, CHRDL1, VBP1, SLC16A2, MAOA, SH2D1A, PLXNA3, OGT, RPS6KA3, UBE2A, ZIC3, TBC1D25, TMSB4X, GABRQ, SYN1, ZCCHC12, MSN, GAB3, LANCL3, RGN, KCND1, CDK16, SCML2, MORF4L2, ARAF, PDHA1, UTP14A, KDM6A, LONRF3, UPF3B, FAM199X, YIPF6, ZNF182, HMGB3, NAA10, SLC10A3, GPM6B, NUDT10, APLN, PIN4, ARHGAP6, CASK, ARMCX2, FLNA, PRICKLE3, DIAPH2, LAS1L, UBQLN2, PCSK1N, PRAF2, RNF128, NR0B1, DUSP9, TSR2, STARD8, GK, NHS, ZDHHC9, PABPC5, SYAP1, SLC7A3, OCRL, MOSPD2, CCDC120, CNKSR2, PDZD4, TKTL1, ZMYM3, TIMM8A, SUV39H1, TMEM185A, CCDC160, EDA, TAB3, AVPR2, RBMX2, DUSP21, RAB39B, WDR13, DNASE1L1, TMLHE, PHKA2, ZBTB33, UXT, ATP6AP1, PHF6, MID1IP1, CENPI, PTCHD1, DOCK11, ZNF674, RBM3, MED12, CA5B, HDAC8, ATP2B3, AR, OTUD5, TFE3, TMEM187, HAUS7, FOXO4, MPP1, AP1S2, POLA1, C1GALT1C1, SAT1, BEX4, PLS3, ACOT9, PORCN, FMR1, GRIA3, CSTF2, CHST7, PGRMC1, USP11, EMD, CD99L2, NONO, L1CAM, PNPLA4, RRAGB, EBP, RENBP, IL13RA1, PABIR2, SYP, DYNLT3, HUWE1, RAB9A, HSD17B10, FGF13, RAB33A, FMR1NB, IGBP1, GNL3L, PRPS1, PGK1, TCEAL1, NRK, FUNDC1, WDR45, UBL4A, VMA21, MED14, FAM50A, VAMP7, EFNB1, MTMR1, GPC3, RPS6KA6, LDOC1, TMEM164, SMARCA1, SNX12, ESX1, RPL39, DLG3, PIM2, ABCB7, FAM3A, PSMD10, HDAC6, MAOB, UBA1, SRPK3, MTM1, RAP2C, IDS, MBTPS2, TSPAN7, PIR, PNCK, BEX2, TMEM47, NKAP, FGD1, DKC1, TCEANC, AFF2, KDM5C, RPL10, RBBP7, USP27X, TSC22D3, EIF2S3, EIF1AX, PPP1R3F, SLC6A8, PJA1, DDX3X, GEMIN8, IRAK1, GSPT2, FGF16, HTATSF1, LAMP2, THOC2, MSL3, MECP2, HPRT1, SASH3, HCCS, ERCC6L, MID1, CD99, RLIM, CITED1, PRDX4, GPC4, STAG2, CCDC22, TAF9B, FTSJ1, PDK3, BRCC3, ARHGAP4, AIFM1, GDI1, SRPX, RAB9B, CTPS2, XKRX, WNK3, NXT2
Column: 13072_2021_386_MOESM3_ESM.xlsx-Cow-Unnamed_4

Genes (179): GPKOW, ZNF75D, ATP11C, ARMCX4, FGF16, FLNA, NKAP, AP1S2, ELK1, HS6ST2, CT47B1, TAB3, ALG13, NYX, ID4, ZNF674, AMOT, ARHGAP36, TMEM187, WDR13, LDOC1, ZDHHC9, BEX3, MAP7D2, TMEM255A, CENPI, GPR50, ADGRG2, POLA1, DMD, SYTL4, ACOT9, TBL1Y, FMR1NB, NHS, CITED1, TFE3, GEMIN8, PHKA2, WNK3, CCDC160, ZMAT1, ARMCX6, ABCB7, CFAP47, NHSL2, AKAP17A, DGKK, EDA, MOSPD1, CA5B, ARMCX2, USP9X, ARHGAP6, PCSK1N, HTR2C, DNASE1L1, FAM120C, MID1, RPS6KA3, ZMYM3, MORC4, CLTRN, PLS3, HAUS7, KLHL34, VMA21, ZC3H12B, VBP1, GPM6B, RLIM, TSPYL2, DYNLT3, SYAP1, SUPT20HL1, AFF2, SLITRK4, LANCL3, AMER1, VAMP7, STARD8, CASK, OCRL, FRMPD4, YIPF6, BCOR, HDAC6, MPP1, PLXNA3, UPRT, DIAPH2, GABRQ, MTMR8, RTL4, TMEM164, NRK, PAK3, NR0B1, STAG2, ARX, TSR2, BEX5, PRICKLE3, NKRF, GPR101, BEX4, TSC22D3, PDK3, SLC7A3, PRAF2, ESX1, MAGEH1, LAGE3, LAS1L, RPS6KA6, NXT2, ZNF41, RRAGB, MAOA, PABPC5, CCDC120, FHL1, NONO, SUV39H1, BCORL1, RBM3, PTCHD1, ZFX, SLC16A2, AIFM1, MAMLD1, PCDH19, KANTR, TXLNG, SLITRK2, CLCN5, USP11, IQSEC2, RADX, DNAAF6, TRMT2B, GPRASP1, MECP2, RAI2, UBA1, XKRX, TBL1X, MED12, PIM2, EFNB1, IL1RAPL2, PHF6, PDZD4, IDS, PIN4, ERCC6L, CRLF2, MBTPS2, MAGIX, UPF3B, ENOX2, PPP1R3F, BRWD3, MSL3, HUWE1, SNX12, FAM3A, PDHA1, ASMTL, PBDC1, MXRA5, ZBED1, LONRF3, MSN, CDK16, SHROOM4, SRPX, C1GALT1C1, TBC1D25
Column: 13072_2021_386_MOESM3_ESM.xlsx-Sheep-Unnamed_3

Genes (155): KCND1, OTUD6A, YY2, SNX12, KDM5C, ARMCX6, SLC35A2, ARX, TXLNG, TFE3, HDAC8, TBC1D25, CSTF2, GRIA3, MPC1L, XKRX, ARHGAP36, ERCC6L, WDR44, GEMIN8, DACH2, MID1IP1, WDR45, MSL3, ZNF275, PDK3, NKRF, GK, MAGIX, HTATSF1, ESX1, DCAF12L1, IGBP1, ARMCX5-GPRASP2, PRICKLE3, FTHL17, TMEM164, RPL39, LANCL3, POLA1, ACOT9, SLITRK2, UXT, RGN, MBTPS2, GPR50, ZCCHC12, PCDH19, LRCH2, UBE2A, TSR2, CHST7, VMA21, TSPAN7, TSPAN6, PTCHD1, BRCC3, PGK1, GSPT2, LAS1L, DCAF12L2, NALF2, SUV39H1, SLC9A6, MAOA, FGD1, CITED1, BCAP31, ERAS, PIM2, FTSJ1, EIF1AX, PRPS1, GLA, UPF3B, AR, TAF1, AIFM1, SMC1A, PLP2, PBDC1, GABRQ, RAB39B, RHOXF2B, GAB3, DUSP9, PHKA1, CHIC1, TCEAL1, SLC25A14, MID1, SLC7A3, ARHGAP6, SLC16A2, PPP1R3F, BEX3, ZBTB33, ARAF, HS6ST2, OFD1, RPS4X, RNF128, TSC22D3, RBBP7, EIF2S3, PLXNB3, ALG13, NHSL2, EFNB1, CETN2, GPR101, IQSEC2, ATRX, WDR13, RAP2C, PABIR2, RBMX2, RP2, TIMM8A, UTP14A, FOXO4, ARMCX2, UPRT, FMR1NB, RBMX, IL13RA1, OGT, HSD17B10, YIPF6, SOX3, MMGT1, RHOXF1, DUSP21, NRK, HAUS7, SMIM10, RS1, GPKOW, RBM3, OTUD5, NXT2, THOC2, POU3F4, GPC3, LAMP2, CASK, PHKA2, TBC1D8B, RAB33A, MOSPD2, OPHN1, PORCN, ABCB7, ZDHHC15, PHF8
Column: 13072_2021_386_MOESM3_ESM.xlsx-Goat-Unnamed_3

Genes (155): DACH2, YIPF6, PORCN, KDM5C, TFE3, LAMP2, PHF8, BEX3, SLC35A2, SLITRK2, RPL39, ARHGAP6, LAS1L, WDR45, PPP1R3F, NKRF, AR, DUSP21, HTATSF1, OTUD6A, FOXO4, PIM2, WDR13, RHOXF1, DDX3X, TSPAN6, ESX1, ALG13, OTUD5, PLXNB3, POLA1, RPS4X, SLC25A14, SLC16A2, GSPT2, TMSB4X, ZBTB33, HAUS7, TMEM164, ZDHHC15, IGBP1, MID1, TCEAL1, VMA21, TIMM8A, EIF2S3, CHIC1, ERAS, NALF2, GPR101, RP2, CASK, RGN, RBMX2, RAB39B, ARMCX6, PABIR2, TBC1D25, ERCC6L, BRCC3, SNX12, RBM3, NRK, CSTF2, ATRX, RS1, OPHN1, PRICKLE3, NHSL2, GPC3, GPKOW, HDAC8, CITED1, IQSEC2, RAB33A, MID1IP1, GRIA3, TBC1D8B, EFNB1, SLC7A3, MBTPS2, TXLNG, PHKA1, DCAF12L1, MMGT1, SUV39H1, FTHL17, MAGIX, PHKA2, OFD1, FGD1, CHST7, UPRT, SLC9A6, ARMCX2, DUSP9, SMC1A, PRPS1, PDK3, FTSJ1, UTP14A, ZNF275, RAP2C, HS6ST2, NXT2, RBMX, XKRX, DCAF12L2, SOX3, GLA, UBE2A, UPF3B, WDR44, HSD17B10, RHOXF2B, ARX, OGT, AIFM1, EIF1AX, KCND1, UXT, RNF128, LANCL3, YY2, PGK1, TAF1, FMR1NB, BCAP31, PLP2, ARAF, ACOT9, PCDH19, POU3F4, MOSPD2, TSPAN7, LRCH2, ARMCX5-GPRASP2, PTCHD1, ZCCHC12, MAOA, GABRQ, GAB3, CETN2, GK, IL13RA1, MSL3, ABCB7, TSC22D3, RBBP7, ARHGAP36, TSR2, GPR50, THOC2, PBDC1, GEMIN8
Column: 13072_2021_386_MOESM3_ESM.xlsx-Goat-Unnamed_4

Genes (69): SAT1, AIFM1, ARSL, ACSL4, MID1IP1, GLA, RBMX, PRAF2, RAB9A, PRPS2, RPS4X, SYAP1, TRAPPC2, TIMP1, ARAF, EIF1AX, MSN, PDZD11, UPRT, MMGT1, AR, OGT, PQBP1, DKC1, BEX3, VAMP7, PHF6, TSPAN6, PNCK, FUNDC2, KDM5C, PLP2, TCEAL2, HPRT1, FTSJ1, SLC6A8, RBMX2, PGK1, MAOB, NR0B1, GK, CITED1, RPL10, EBP, HTR2C, MOSPD2, SYN1, LAMP2, BEX1, DNASE1L1, WDR45, CLIC2, RAB33A, MAOA, DDX3X, NKAP, SH2D1A, RBM3, SLC7A3, FHL1, MSL3, VBP1, STK26, BRCC3, PGRMC1, TMSB4X, IL13RA1, PNPLA4, GEMIN8
Column: 13072_2021_386_MOESM3_ESM.xlsx-Pig-Unnamed_3

Genes (67): PRPS2, SYAP1, PGRMC1, MAOB, RPS4X, RBM3, EBP, TSPAN6, ACSL4, PLP2, AR, SYN1, HPRT1, WDR45, IL13RA1, PRAF2, HTR2C, MOSPD2, VAMP7, PQBP1, FHL1, KDM5C, RPL10, SH2D1A, SAT1, GLA, TIMP1, RBMX, DKC1, SLC7A3, EIF1AX, FTSJ1, TRAPPC2, CLIC2, LAMP2, NKAP, PNCK, CITED1, RAB9A, UPRT, SLC6A8, ARAF, MSN, MAOA, FUNDC2, ARSL, MSL3, TCEAL2, MMGT1, RBMX2, NR0B1, OGT, GK, DDX3X, TMSB4X, RAB33A, PNPLA4, AIFM1, PHF6, DNASE1L1, VBP1, GEMIN8, BRCC3, PGK1, MID1IP1, PDZD11, BEX1
Column: 13072_2021_386_MOESM3_ESM.xlsx-Pig-Unnamed_4

Genes (103): DIAPH2, CDK16, MTM1, PIM2, SH3KBP1, PORCN, NKRF, THOC2, UBA1, BCOR, PHF6, CUL4B, OTUD5, SLC25A43, AMER1, KDM5C, DDX3X, SLC9A7, KDM6A, PRAF2, RBBP7, MBTPS2, PRPS2, RBM3, CTPS2, HDAC6, GSPT2, AP1S2, PRDX4, WWC3, EIF1AX, PRPS1, AMOT, FAM3A, ZRSR2, FAM199X, CDKL5, LAGE3, MECP2, UBE2A, HUWE1, VMA21, TMEM164, PGRMC1, PPP1R3F, BCORL1, CLCN5, RAP2C, MSL3, TSPYL2, GEMIN8, ZDHHC9, ZBTB33, DKC1, TIMM8A, SMS, HSD17B10, XIAP, AMMECR1, PJA1, SYP, SUV39H1, GK, WDR44, SPIN2B, RPL10, RPS6KA3, UBL4A, TXLNG, PIGA, CXorf38, SPIN4, TSC22D3, ELF4, ATP6AP1, FLNA, ARAF, NXT2, PHKA2, USP11, DOCK11, ALG13, MMGT1, SNX12, DYNLT3, ARMCX5, ZNF41, RTL8A, AIFM1, PRKX, PGK1, RPGR, HAUS7, ACSL4, ZNF275, VCF2, ACOT9, FAM120C, TRMT2B, EMD, KLHL15, WDR45, TAB3
Column: 13072_2021_386_MOESM3_ESM.xlsx-Dog-gene; 13072_2021_386_MOESM3_ESM.xlsx-Dog-humanGene

Genes (781): HEPH, GPR173, GPKOW, SMIM10, KIAA1210, PLXNA3, RAB9A, SAGE1, PCYT1B, SLC25A5, RAB41, ZNF630, DKC1, IQSEC2, DUSP21, PFKFB1, IL2RG, FAM47C, ZNF185, MAP3K15, ATXN3L, NUP62CL, DRP2, MAGED2, HTR2C, SMS, FUNDC2, GPRASP1, WDR44, TIMM8A, EOLA1, MCTS1, GDI1, WAS, SRPX2, SASH3, PCSK1N, POF1B, SYAP1, TMEM35A, ZDHHC9, GNL3L, MECP2, ITIH6, IL1RAPL1, TREX2, MAGEB18, CSTF2, NLGN4X, FAM3A, PPP1R3F, GAGE12F, ZNF75D, IRS4, KDM6A, VMA21, PWWP3B, GYG2, FHL1, GAGE2E, GEMIN8, BRS3, GPRASP3, SH3KBP1, TRMT2B, PRDX4, FGF13, OPN1LW, HDX, RPGR, SSX3, NHS, LOC100533997, GPR174, GPC3, PTCHD1, ZBED1, WNK3, PDZD4, GATA1, SATL1, HTATSF1, PHKA2, SUV39H1, APOO, MCF2, DYNLT3, SHROOM4, AGTR2, GCNA, TEX13A, ACSL4, LRCH2, YY2, RTL3, ERAS, TEX13B, TCEAL7, RS1, PHF8, XKRX, ARMCX6, MID1IP1, ATP2B3, FMR1, KCNE5, ARSD, SH2D1A, AFF2, GLOD5, ADGRG4, FATE1, ITM2A, IDH3G, HSFX1, NDP, KLHL15, CPXCR1, GSPT2, CCNQ, PASD1, PHEX, FAM199X, GPC4, GAGE12B, MAGEH1, MSN, TIMP1, BEND2, GAGE2C, AMOT, TMEM164, DGAT2L6, PPEF1, CXorf51B, TCEAL8, MAOA, RIBC1, PAGE5, PIM2, ATP6AP2, ARMCX4, TCEAL1, FAM9C, RADX, SYTL5, RHOXF2B, NR0B1, CFAP47, PQBP1, CA5B, TAF9B, GAGE2B, RPL36A-HNRNPH2, CNGA2, SSX2, HSFX2, LPAR4, NXF2, ATP1B4, PUDP, DIAPH2, PLP1, NXF2B, YIPF6, AMELX, CSAG3, P2RY10, USP27X, DNAAF6, ZBTB33, ZFX, TGIF2LX, DOCK11, WDR13, FAM156B, XG, VCX3A, LONRF3, MAGEB3, GAGE12J, ZNF275, CDX4, MAGEB10, PRAF2, MAGEA9, PRICKLE3, MAOB, EGFL6, MAGEC2, APLN, TRAPPC2, PPP2R3B, USP51, XAGE1B, PRPS2, CYBB, CT45A6, ZMYM3, IL3RA, VCX2, CT55, SPANXN4, CDK16, NUDT11, SPANXN1, SLC25A6, TBC1D8B, MAGEA1, ACE2, FAM9A, PLAC1, CXorf49, VSIG4, HSD17B10, ARHGEF6, GAGE12D, AKAP17A, RBMXL3, ATG4A, SCML2, CMC4, NXF3, RBMX2, RNF128, CITED1, BRCC3, BGN, ARSH, LANCL3, RPL10, GAGE7, ZIC3, STK26, FAAH2, MAGEA6, CLIC2, SRPX, CHM, MORF4L2, CD99, RPA4, AR, PRRG1, F8A3, RHOXF2, BRWD3, ZXDA, PGAM4, DMRTC1, ZNF81, NAA10, TAB3, ARL13A, CT47B1, GAGE4, LAGE3, DMD, LAMP2, SLC35A2, GUCY2F, USP11, USP9X, TBC1D25, TNMD, SPANXN2, FGF16, RPL36A, RTL8C, FGD1, CLDN2, MED14, CT47A7, MAGEA12, FRMD7, RAB39B, ARMCX1, RBM10, CXorf66, GPR82, TSPAN7, WASHC1, GABRA3, MAGEA10, MAGED4B, FOXP3, ATP11C, UBQLN2, NYX, CTPS2, ZCCHC13, GAGE1, XAGE2, ARMCX5, CSF2RA, ARSF, TRPC5, P2RY4, ZC3H12B, CCDC22, VCX, TSPYL2, TMEM47, CACNA1F, PGRMC1, SPIN3, CAPN6, GAGE10, HAUS7, ARHGAP6, PABIR2, ELK1, ASMT, SLITRK4, SPANXA1, DCX, UBE2NL, CT47A1, PAK3, MID2, GPR50, POLA1, TMEM187, SERTM2, TASL, RAI2, DCAF8L2, GAGE2A, PNMA3, UBA1, BTK, CHST7, RBBP7, H2BW1, CHIC1, HMGB3, ZNF280C, PNMA6A, ATRX, SPIN2A, RNF113A, RTL8A, CT45A2, HNRNPH2, MSL3, PABIR3, MTCP1, MAGEA3, HCCS, ZNF711, AP1S2, ARR3, ALG13, BEX3, MAGEE2, IRAK1, RHOXF1, STARD8, ZNF674, MID1, DDX3X, LUZP4, TFE3, TSC22D3, BMP15, AKAP4, H2BW2, EIF2S3, PDZD11, PHF6, TCEAL5, MAGIX, GLUD2, EMD, PLS3, SYN1, H2AP, TCEAL6, CLTRN, MED12, H2AB3, ARSL, SMARCA1, WDR45, NAP1L2, FOXR2, EOLA2, HPRT1, SSX7, TLR7, PNPLA4, PABPC1L2B, RRAGB, SLC25A53, ZNF157, CXCR3, PCDH19, MAGED1, SLC25A14, MAGEA9B, TCEAL9, CYSLTR1, GAGE12I, NDUFA1, ASB9, CFP, RTL4, DCAF12L2, EBP, SPIN4, VAMP7, SHROOM2, GPR143, FUNDC1, NEXMIF, SSX4B, ZXDB, OFD1, CUL4B, ZC4H2, WWC3, GLA, TMEM255A, GPR119, ARAF, SYTL4, FTSJ1, ARHGAP4, SMIM9, FAM156A, CD40LG, SPANXB1, CENPVL1, SPANXC, PAGE2B, DHRSX, FTHL17, PRPS1, AWAT1, KLHL4, EIF1AX, UTP14A, XAGE3, ZNF41, NLGN3, RTL9, CXorf65, MAGEE1, AIFM1, ALAS2, CETN2, KIF4A, ASB12, IL13RA2, CENPI, ZMAT1, TFDP3, SOWAHD, TMLHE, SLC6A14, FMR1NB, RLIM, EDA, S100G, THOC2, UXT, ACOT9, RBM3, NOX1, PAGE4, SLC10A3, CLCN4, NDUFB11, IL13RA1, DNASE1L1, TMSB15A, SOX3, SRPK3, GRPR, PLXNB3, OPN1MW, NKAP, AVPR2, KRABD4, IGBP1, GABRE, CT83, OGT, VBP1, RAP2C, FLNA, PIGA, NSDHL, CNKSR2, HDAC8, TMSB15B, IL1RAPL2, MTMR8, DUSP9, NKRF, COX7B, CLCN5, ERCC6L, SLC9A6, XIAP, CSAG1, OR13H1, TCEAL2, UBE2A, VGLL1, VCF2, RENBP, FANCB, DCAF8L1, CRIPTO3, TMEM31, RIPPLY1, USP26, ESX1, TEX11, KLF8, SLC16A2, GAGE12E, SSX4, LAS1L, ZCCHC12, FAM47A, MAGEB2, TMSB4X, EFNB1, SLC7A3, APOOL, HCFC1, SMPX, SPANXN5, NHSL2, POU3F4, CCDC120, MBTPS2, ANOS1, AKAP14, EFHC2, ARMCX2, BCOR, SERPINA7, SLITRK2, OTUD5, ARHGAP36, CT45A5, STS, PIN4, ZFP92, MAGEA2, SCML1, IL9R, KDM5C, TBL1X, MAGEA4, G6PD, OTC, FAM120C, SYP, SSR4, BCORL1, PCDH11X, FOXO4, RPS6KA6, RPS4X, PRRG3, AMER1, PAGE3, SAT1, NAP1L3, PRR32, STAG2, GJB1, COL4A5, MMGT1, RTL8B, AWAT2, RBMX, GTPBP6, KLHL34, LHFPL1, BEX1, SLC6A8, PDK3, ABCB7, C1GALT1C1, GPM6B, GAGE13, PRKX, SPACA5, TBX22, TSR2, MAGEB1, SSX1, VEGFD, ARMCX5-GPRASP2, DCAF12L1, GAB3, MOSPD2, CDKL5, ARHGEF9, UPRT, GPRASP2, NALF2, DACH2, MAGT1, MAGED4, TXLNG, ASMTL, UBL4A, SLC9A7, HDAC6, FAM9B, RBM41, APEX2, IDS, BCLAF3, AMMECR1, CYLC1, ELF4, PLP2, ATP6AP1, MORC4, ACTRT1, PSMD10, MAGEB6, XAGE5, JADE3, PNCK, CASK, ADGRG2, MAGEA11, MXRA5, MAGEB16, NRK, F8, NONO, RPL9, MAGEB4, DMRTC1B, FAM47B, RPL39, GK, ZCCHC18, GAGE8, SSX5, ATP7A, ZNF449, IGSF1, CHRDL1, GRIA3, FRMPD4, TMEM185A, SHOX, ABCD1, CCNB3, MAGEA8, ARX, RAB40A, ZDHHC15, SH3BGRL, CD99L2, GPR101, MAGEC3, CXorf58, P2RY8, SPANXN3, ZNF182, TCEANC, CBLL2, HMGN5, ZRSR2, TAF7L, EDA2R, VCX3B, CRLF2, RGN, RPS6KA3, GPR34, GLRA2, DENND10, BCAP31, PHKA1, MAP7D2, MAGEC1, CT47A11, GAGE2D, ASB11, OCRL, TCEAL3, TEX28, VSIG1, CCDC160, MAP7D3, PPP4R3C, BEX5, RAB33A, KCND1, TCEAL4, SMC1A, SPIN2B, BEX4, GRIPAP1, TAF1, PLCXD1, CT45A3, DIPK2B, GDPD2, XPNPEP2, PABPC5, MTMR1, CT45A1, PORCN, NXT2, IKBKG, FAM50A, PAGE2, H2AB2, RP2, PAGE1, HUWE1, TRO, SLC38A5, OPHN1, KLHL13, PBDC1, RAB9B, PPP1R2C, DDX53, DGKK, MAMLD1, TENM1, PIR, TKTL1, PNMA5, SLC25A43, ENOX2, SUPT20HL2, CTAG1A, RAB40AL, GABRQ, L1CAM, ARMCX3, CSAG2, CXorf38, INTS6L, HS6ST2, XK, PJA1, COL4A6, STEEP1, ITGB1BP2, MTM1, CTAG2, NUDT10, LDOC1, UPF3B, TENT5D, RTL5, SPRY3, TSPAN6, BEX2, PGK1, OTUD6A, BMX, TIMM17B, DLG3, MOSPD1, MBNL3, MPP1, SNX12, REPS2, F9, PABPC1L2A, FAM133A, PDHA1, TLR8, CT47A6
Column: 13072_2021_386_MOESM2_ESM.xlsx-Sheet1-gene
Caption: available for two species: human and mouse (Fig. 1, Additional file 1: Figures S1, S**2**)  Additional file 2: Table S1. All XCI status calls made in this study compared to human.Table S1. All XCI status calls made in this study compared to human

Paper: PMC7890635 (part 2 of 2)
